Paper: PMC12462436
Gene lists read by software from the paper's tables and supplementary files (Rummagene). Names were converted to human gene symbols, whatever the organism studied; row order is not kept.

Column: 41531_2025_Article_1078.nxml-Table_2-Unnamed_1
Genes (5): CRHR1 LRRK2 SETD1A SNCA SPPL2B

Column: 41531_2025_1078_MOESM1_ESM.pdf-0-Unnamed_4
Genes (17): C5orf24 CAB39L CD19 CLCN3 CRHR1 DYRK1A FBRSL1 GALC GPNMB IGSF9B KCNS3 LRRK2 NUCKS1 SETD1A SNCA SPPL2B STK39

Column: 41531_2025_1078_MOESM1_ESM.pdf-1-INPP5F
Genes (18): BAG3 BIN3 BRIP1 CHD9 CHRNB1 CRLS1 GBF1 GCH1 IP6K2 ITPKB MIPOL1 NOD2 RIMS1 RIT2 SH3GL2 SIPA1L2 SPTSSB VAMP4

Column: 41531_2025_1078_MOESM1_ESM.pdf-2-UBTF
Genes (18): ASXL3 BST1 CRHR1 DNAH17 ELOVL7 FAM47E FCGR2A FYN HIP1R ITGA8 KCNIP3 LRRK2 MCCC1 PAM RAB29 RPS12 SCAF11 SV2C

Column: 41531_2025_1078_MOESM1_ESM.pdf-3-KPNA1
Genes (18): CTSB CYRIB DLG2 FGF20 GAK LCORL MAP4K4 MBNL2 MEX3C PMVK RNF141 SATB1 SCARB2 SH3GL2 SYT17 TRIM40 VPS13C WNT3
